Gene lists read by software from the paper's tables and supplementary files (Rummagene). Names were converted to human gene symbols, whatever the organism studied; row order is not kept.

Genes (33): ADCY9, AKT2, CALML6, CHRM2, CHRM4, CHRNA3, CHRNA4, CHRNB4, CREB3L1, CYP2D6, DRD1, FOS, GABRR3, GNAI2, GNB1, GNG3, GNG4, GRIN1, GRK2, GRM2, GRM3, HTR5A, ITPR3, KCNQ2, PLA2G3, PLD1, PPP1CA, PPP2R3A, SLC12A5, SLC38A3, SLC6A4, SRC, TRAK2
Column: v1.xml-Table_3-Gene

Genes (30): ADCY9, AKT2, CACNA1A, CALML6, CHRM2, CHRNA3, CHRNA4, CHRNB4, CREB3L1, CYP2D6, FOS, GABRR3, GNAS, GNB1, GNG3, GNG4, GRIN1, GRK2, GRM2, GRM3, HTR5A, ITPR3, KCNQ2, PLA2G3, PLD1, PPP1CA, PPP2R3A, SLC12A5, SLC6A4, TRAK2
Column: v1.xml-Table_4-Gene

Genes (26): ADCY3, CALY, DRD4, GABRA2, GABRG1, GABRG2, GNAL, GNG10, GNG12, GNG2, GNG4, GRIA2, GRIA4, GRIK5, HTR1E, HTR3E, HTR4, KCNJ14, KCNN2, KCNQ2, KIF5C, PPP2R5E, RAF1, SHANK1, SLC38A2, SLC6A13
Column: v1.xml-Table_5-Gene

Paper: PMC6209098
